Paper: PMC13676700
Source: Rummagene, which extracts columns of genes from supplementary tables. Genes are given as human symbols even where the study used another organism, and not in the table's order.

Column: mmc1.xlsx-TbS1A_HDAC1-XLMS_CSMs-Unnamed_21
Genes (62): ARID4A, CCT2, CCT4, CDK2AP2, CDYL, CHD3, CHD4, CPLANE1, DDX18, DNTTIP1, DYNLL1, FAT3, GATAD2A, GATAD2B, GSE1, H1-4, H2AC1, H2AC8, H2AX, H2BC21, H2BC4, H3C7, H4C16, HDAC1, HDAC2, HEATR1, HMG20A, HMGA2, HSPA1B, HSPA8, HSPD1, ING1, KDM1A, LAMB2, LIN7C, MAN2A2, MBD2, MBD3, MIER1, MTA1, MTA2, MTA3, NEBL, NFKBIZ, PEDS1, PWWP2A, RBBP4, RBBP7, RCOR1, RCOR2, RCOR3, RERE, SAP30, SIN3A, SIN3B, SPTA1, SUDS3, TCP1, TEX10, TUBA1C, WDR5B, XRCC6

Column: mmc1.xlsx-TbS1A_HDAC1-XLMS_CSMs-Unnamed_29
Genes (229): AANAT, ADGRF5, ADGRG6, ADGRV1, AFAP1, AKR7A2, ALDH9A1, AMPD3, ANKMY2, APOB, ARAP1, ARHGAP39, ARID4A, ASPG, ASPM, B4GALT3, BAHD1, BAIAP3, BBOF1, BORA, BRMS1, BRMS1L, CACHD1, CACNA2D4, CARMIL1, CARS1, CCDC30, CCDC34, CCT4, CCT8, CDYL, CEBPA, CEBPZ, CEP290, CERS2, CFAP157, CFAP45, CHD3, CHD4, CLDN17, CLIP1, COBL, COG2, COL24A1, COL4A5, COL6A5, CPLANE1, CWC25, CYTL1, DBP, DCAF4, DDX60, DENND6B, DHRS7B, DLGAP1, DNAH5, DNAH9, DNTTIP1, DOCK4, DOP1B, DYNLL1, ECHDC1, EEFSEC, EIF2AK2, ELAVL4, EP400, ERICH3, EXPH5, FAM186B, FANCI, FBXL19, FEZ2, FGD6, FMNL2, GATAD2A, GATAD2B, GOLGA6L6, GP6, GRP, GSE1, H1-4, H2AC1, H2BC21, H2BC4, H3C7, H4C16, HAP1, HDAC1, HDAC2, HIBCH, HMG20A, HMGA2, HOXB5, HP, HSPA1B, HSPD1, HYDIN, IGFN1, IMMT, INPP5F, JAKMIP2, JAM3, JMY, KDM1A, KLHL18, KNG1, LAMA5, LAMB2, LCA5, LRRIQ1, MACO1, MAD1L1, MAGEB5, MAGED1, MBD2, MBD3, MED28, METTL13, MIER1, MRPL13, MRPS18B, MSN, MTA1, MTA2, MTA3, MUCL3, MYH1, MYH8, MYO3B, MYO5A, MYT1L, NASP, NAV3, NEB, NFKB2, NRDC, NWD2, NYNRIN, ODF2, OR5I1, PARD3, PARG, PCID2, PCNX1, PDILT, PDSS1, PET100, PHLDA2, PHLPP1, PIK3CG, PIK3R2, PREPL, PREX2, PRKRA, PRRC2C, PSMB10, PSME3, PTPDC1, PTPN14, PTPN23, PWWP2A, R3HDM4, RBBP4, RBBP7, RCOR1, RCOR2, RCOR3, RERE, REXO1, RIF1, RMP24, RRP9, RTN4, SAMD14, SAP30, SAP30L, SCAF8, SEPTIN1, SETD1B, SH2D4A, SIN3A, SIN3B, SKIC3, SLC25A6, SLC26A6, SLC6A17, SLCO6A1, SMG6, SMURF1, SNRPD2, SNX2, SPATA19, SPEG, SPON1, SRCAP, STEAP2, SUDS3, SULF2, SYMPK, TAFA2, TET1, TIGD2, TIGD7, TMCO4, TMEM94, TP53BP2, TRABD, TREML4, TREX2, TRPM4, TSPAN12, TSPYL5, TSR1, TTN, TUBA1C, UBN2, UHRF2, UNC13C, VPS33A, XDH, XRCC6, ZFP91, ZNF211, ZNF48, ZNF608, ZNF700, ZNF75D, ZNF768, ZNF786

Column: mmc1.xlsx-TbS1B_HDAC2-XLMS_CSMs-Unnamed_21
Genes (52): ARID4A, CCT2, CCT3, CCT4, CCT5, CCT7, CCT8, CDK2AP2, CDYL, CHD3, CHD4, CT45A2, DDX18, DNTTIP1, GATAD2A, GATAD2B, H1-4, H2AC1, H2BC21, H2BC4, H3C7, H4C16, HDAC1, HDAC2, HMG20A, HNRNPM, HSP90AA1, HSPA1B, HSPA8, KDM1A, LAMB2, MBD2, MBD3, MIER1, MTA1, MTA2, PPIB, RBBP4, RBBP7, RCOR1, RCOR3, RERE, SAP30, SH3GL1, SIN3A, SIN3B, SOSTDC1, TCP1, TUBA1C, VIM, ZMYM3, ZNF19

Column: mmc1.xlsx-TbS1B_HDAC2-XLMS_CSMs-Unnamed_29
Genes (176): ABCA8, ABLIM1, ADAM17, AFF1, ALDH2, ALMS1, ANKMY2, ARID4A, ARSB, ATP6V1C1, BTN3A3, C5orf24, CARMIL3, CCT2, CCT3, CCT4, CCT5, CCT7, CCT8, CDYL, CELSR1, CFAP46, CHD3, CHD4, CHEK2, CHRNA4, CIROZ, COL11A2, COP1, CWC25, DCC, DDX10, DDX31, DIAPH3, DNAH5, DNTTIP1, DOCK3, DOP1B, EIF2B3, ELAC1, ELF3, EP400, EPB41L4A, ERICH3, FAM194C, FARP1, FEZ2, FOXRED1, FRS2, GABRR1, GATAD2A, GATAD2B, GATB, GPR84, GRIA2, H1-4, H2AX, H2BC21, H2BC4, H3C7, H4C16, HDAC1, HDAC2, HEATR9, HERC1, HMG20A, HNRNPM, HSP90AA1, HSPA1B, HSPA8, HYDIN, IMMT, INF2, INPP5J, JHY, KCNAB2, KCNJ13, KDM1A, KDM2A, KDM5D, KNG1, LAMB2, MAD1L1, MAGEB5, MAGEH1, MAP10, MBD2, MBD3, MCEMP1, MIER1, MTA1, MTA2, MTA3, MTMR8, MTSS2, MUCL3, MYDGF, MYO1A, MYO1D, MYO3B, NAV1, NCOA6, NCOA7, NIPBL, NKTR, NOP2, NOS1, NUGGC, ODF2, PARPBP, PCDHB1, PCNX1, PIK3CG, PLA2R1, PLIN4, PNN, POGZ, PPIB, PPL, PREP, PRIM2, PRKRA, PTPN14, RAD50, RBBP4, RBBP7, RCOR1, RCOR3, RERE, RPL36, RPRD1A, RRM1, RRP9, SAP30, SCP2, SEPTIN1, SIN3A, SIN3B, SLC25A6, SLC35E3, SMURF1, SPATA1, SPECC1, SPECC1L, ST7L, STMN1, SULF2, SYNE2, TBC1D21, TBX4, TCP1, TEX2, TLE6, TMPO, TP53BP2, TSPYL5, TTN, TUBA1C, TXLNA, UACA, UBN2, VEGFD, VIM, WDR81, XDH, XKR4, ZC2HC1B, ZFP36L2, ZMYM3, ZNF106, ZNF334, ZNF441, ZNF48, ZNF608, ZNF727, ZSCAN29

Column: mmc1.xlsx-TbS1C_NR_XLs-Unnamed_18
Genes (72): ARID4A, CCT2, CCT3, CCT4, CCT5, CCT7, CCT8, CDK2AP2, CDYL, CHD3, CHD4, CPLANE1, DDX18, DNTTIP1, DYNLL1, EP400, FAT3, GATAD2A, GATAD2B, GSE1, H1-4, H2AC1, H2AC8, H2AX, H2BC21, H2BC4, H3C7, H4C16, HDAC1, HDAC2, HMG20A, HMGA2, HNRNPM, HSP90AA1, HSPA1B, HSPA8, HSPD1, KDM1A, KDM2A, LAMB2, MAN2A2, MBD2, MBD3, MIER1, MSN, MTA1, MTA2, MTA3, NEBL, NUGGC, PHLPP1, PPIB, PWWP2A, RBBP4, RBBP7, RCOR1, RCOR2, RCOR3, RERE, SAP30, SH3GL1, SIN3A, SIN3B, SPTA1, SUDS3, TCP1, TEX10, TUBA1C, VIM, XRCC6, ZMYM3, ZNF19

Column: mmc1.xlsx-TbS1C_NR_XLs-Unnamed_24
Genes (344): AANAT, ABCA8, ABLIM1, ADAM17, ADGRF5, ADGRG6, ADGRV1, AFAP1, AFF1, AKR7A2, ALDH2, ALDH9A1, ALMS1, AMPD3, ANKMY2, APOB, ARAP1, ARHGAP39, ARID4A, ARSB, ASPG, ASPM, ATP6V1C1, B4GALT3, BAHD1, BAIAP3, BBOF1, BORA, BRMS1, BRMS1L, BTN3A3, C5orf24, CACHD1, CACNA2D4, CARMIL1, CARMIL3, CARS1, CCDC30, CCDC34, CCT2, CCT3, CCT4, CCT5, CCT7, CCT8, CDK2AP2, CDYL, CEBPA, CEBPZ, CELSR1, CEP290, CERS2, CFAP157, CFAP45, CFAP46, CHD3, CHD4, CHEK2, CHRNA4, CIROZ, CLDN17, CLIP1, COBL, COG2, COL11A2, COL24A1, COL4A5, COL6A5, COP1, CPLANE1, CT45A2, CWC25, CYTL1, DBP, DCAF4, DCC, DDX10, DDX31, DDX60, DENND6B, DHRS7B, DIAPH3, DLGAP1, DNAH5, DNAH9, DNTTIP1, DOCK3, DOCK4, DOP1B, DYNLL1, ECHDC1, EEFSEC, EIF2AK2, EIF2B3, ELAC1, ELAVL4, ELF3, EP400, EPB41L4A, ERICH3, EXPH5, FAM186B, FAM194C, FANCI, FARP1, FBXL19, FEZ2, FGD6, FMNL2, FOXRED1, FRS2, GABRR1, GATAD2A, GATAD2B, GATB, GOLGA6L6, GP6, GPR84, GRIA2, GRP, GSE1, H1-4, H2AC1, H2AX, H2BC21, H2BC4, H3C7, H4C16, HAP1, HDAC1, HDAC2, HEATR1, HEATR9, HERC1, HIBCH, HMG20A, HMGA2, HNRNPM, HOXB5, HP, HSP90AA1, HSPA1B, HSPA8, HSPD1, HYDIN, IGFN1, IMMT, INF2, ING1, INPP5F, INPP5J, JAKMIP2, JAM3, JHY, JMY, KCNAB2, KCNJ13, KDM1A, KDM5D, KLHL18, KNG1, LAMA5, LAMB2, LCA5, LIN7C, LRRIQ1, MACO1, MAD1L1, MAGEB5, MAGED1, MAGEH1, MAP10, MBD2, MBD3, MCEMP1, MED28, METTL13, MIER1, MRPL13, MRPS18B, MTA1, MTA2, MTA3, MTMR8, MTSS2, MUCL3, MYDGF, MYH1, MYH8, MYO1A, MYO1D, MYO3B, MYO5A, MYT1L, NASP, NAV1, NAV3, NCOA6, NCOA7, NEB, NFKB2, NFKBIZ, NIPBL, NKTR, NOP2, NOS1, NRDC, NWD2, NYNRIN, ODF2, OR5I1, PARD3, PARG, PARPBP, PCDHB1, PCID2, PCNX1, PDILT, PDSS1, PEDS1, PET100, PHLDA2, PIK3CG, PIK3R2, PLA2R1, PLIN4, PNN, POGZ, PPIB, PPL, PREP, PREPL, PREX2, PRIM2, PRKRA, PRRC2C, PSMB10, PSME3, PTPDC1, PTPN14, PTPN23, PWWP2A, R3HDM4, RAD50, RBBP4, RBBP7, RCOR1, RCOR2, RCOR3, RERE, REXO1, RIF1, RMP24, RPL36, RPRD1A, RRM1, RRP9, RTN4, SAMD14, SAP30, SAP30L, SCAF8, SCP2, SEPTIN1, SETD1B, SH2D4A, SIN3A, SIN3B, SKIC3, SLC25A6, SLC26A6, SLC35E3, SLC6A17, SLCO6A1, SMG6, SMURF1, SNRPD2, SNX2, SOSTDC1, SPATA1, SPATA19, SPECC1, SPECC1L, SPEG, SPON1, SRCAP, ST7L, STEAP2, STMN1, SUDS3, SULF2, SYMPK, SYNE2, TAFA2, TBC1D21, TBX4, TCP1, TET1, TEX2, TIGD2, TIGD7, TLE6, TMCO4, TMEM94, TMPO, TP53BP2, TRABD, TREML4, TREX2, TRPM4, TSPAN12, TSPYL5, TSR1, TTN, TUBA1C, TXLNA, UACA, UBN2, UHRF2, UNC13C, VEGFD, VIM, VPS33A, WDR5B, WDR81, XDH, XKR4, XRCC6, ZC2HC1B, ZFP36L2, ZFP91, ZMYM3, ZNF106, ZNF211, ZNF334, ZNF441, ZNF48, ZNF608, ZNF700, ZNF727, ZNF75D, ZNF768, ZNF786, ZSCAN29

Column: mmc1.xlsx-TbS1D_NR-XLed-Proteins-Unnamed_3
Genes (357): AANAT, ABCA8, ABLIM1, ADAM17, ADGRF5, ADGRG6, ADGRV1, AFAP1, AFF1, AKR7A2, ALDH2, ALDH9A1, ALMS1, AMPD3, ANKMY2, APOB, ARAP1, ARHGAP39, ARID4A, ARSB, ASPG, ASPM, ATP6V1C1, B4GALT3, BAHD1, BAIAP3, BBOF1, BORA, BRMS1, BRMS1L, BTN3A3, C5orf24, CACHD1, CACNA2D4, CARMIL1, CARMIL3, CARS1, CCDC30, CCDC34, CCT2, CCT3, CCT4, CCT5, CCT7, CCT8, CDK2AP2, CDYL, CEBPA, CEBPZ, CELSR1, CEP290, CERS2, CFAP157, CFAP45, CFAP46, CHD3, CHD4, CHEK2, CHRNA4, CIROZ, CLDN17, CLIP1, COBL, COG2, COL11A2, COL24A1, COL4A5, COL6A5, COP1, CPLANE1, CT45A2, CWC25, CYTL1, DBP, DCAF4, DCC, DDX10, DDX18, DDX31, DDX60, DENND6B, DHRS7B, DIAPH3, DLGAP1, DNAH5, DNAH9, DNTTIP1, DOCK3, DOCK4, DOP1B, DYNLL1, ECHDC1, EEFSEC, EIF2AK2, EIF2B3, ELAC1, ELAVL4, ELF3, EP400, EPB41L4A, ERICH3, EXPH5, FAM186B, FAM194C, FANCI, FARP1, FAT3, FBXL19, FEZ2, FGD6, FMNL2, FOXRED1, FRS2, GABRR1, GATAD2A, GATAD2B, GATB, GOLGA6L6, GP6, GPR84, GRIA2, GRP, GSE1, H1-4, H2AC1, H2AC8, H2AX, H2BC21, H2BC4, H3C7, H4C16, HAP1, HDAC1, HDAC2, HEATR1, HEATR9, HERC1, HIBCH, HMG20A, HMGA2, HNRNPM, HOXB5, HP, HSP90AA1, HSPA1B, HSPA8, HSPD1, HYDIN, IGFN1, IMMT, INF2, ING1, INPP5F, INPP5J, JAKMIP2, JAM3, JHY, JMY, KCNAB2, KCNJ13, KDM1A, KDM2A, KDM5D, KLHL18, KNG1, LAMA5, LAMB2, LCA5, LIN7C, LRRIQ1, MACO1, MAD1L1, MAGEB5, MAGED1, MAGEH1, MAN2A2, MAP10, MBD2, MBD3, MCEMP1, MED28, METTL13, MIER1, MRPL13, MRPS18B, MSN, MTA1, MTA2, MTA3, MTMR8, MTSS2, MUCL3, MYDGF, MYH1, MYH8, MYO1A, MYO1D, MYO3B, MYO5A, MYT1L, NASP, NAV1, NAV3, NCOA6, NCOA7, NEB, NEBL, NFKB2, NFKBIZ, NIPBL, NKTR, NOP2, NOS1, NRDC, NUGGC, NWD2, NYNRIN, ODF2, OR5I1, PARD3, PARG, PARPBP, PCDHB1, PCID2, PCNX1, PDILT, PDSS1, PEDS1, PET100, PHLDA2, PHLPP1, PIK3CG, PIK3R2, PLA2R1, PLIN4, PNN, POGZ, PPIB, PPL, PREP, PREPL, PREX2, PRIM2, PRKRA, PRRC2C, PSMB10, PSME3, PTPDC1, PTPN14, PTPN23, PWWP2A, R3HDM4, RAD50, RBBP4, RBBP7, RCOR1, RCOR2, RCOR3, RERE, REXO1, RIF1, RMP24, RPL36, RPRD1A, RRM1, RRP9, RTN4, SAMD14, SAP30, SAP30L, SCAF8, SCP2, SEPTIN1, SETD1B, SH2D4A, SH3GL1, SIN3A, SIN3B, SKIC3, SLC25A6, SLC26A6, SLC35E3, SLC6A17, SLCO6A1, SMG6, SMURF1, SNRPD2, SNX2, SOSTDC1, SPATA1, SPATA19, SPECC1, SPECC1L, SPEG, SPON1, SPTA1, SRCAP, ST7L, STEAP2, STMN1, SUDS3, SULF2, SYMPK, SYNE2, TAFA2, TBC1D21, TBX4, TCP1, TET1, TEX10, TEX2, TIGD2, TIGD7, TLE6, TMCO4, TMEM94, TMPO, TP53BP2, TRABD, TREML4, TREX2, TRPM4, TSPAN12, TSPYL5, TSR1, TTN, TUBA1C, TXLNA, UACA, UBN2, UHRF2, UNC13C, VEGFD, VIM, VPS33A, WDR5B, WDR81, XDH, XKR4, XRCC6, ZC2HC1B, ZFP36L2, ZFP91, ZMYM3, ZNF106, ZNF19, ZNF211, ZNF334, ZNF441, ZNF48, ZNF608, ZNF700, ZNF727, ZNF75D, ZNF768, ZNF786, ZSCAN29

Column: mmc3.xlsx-TbS3_NurD-Distances-Table_S3_Distances_Measured_between_a-Carbons_of_Residues_within_Subunits_of_the_ISM-Modeled_NurD_Complex; mmc3.xlsx-TbS3_NurD-Distances-Unnamed_2; mmc4.xlsx-TbS4_Domains_w2ndStruct-Table_S4_Comparison_of_Secondary_Structures_in_the_NuRD_Subcomplex_Across_the_3D_Models
Genes (5): GATAD2B, HDAC1, MBD3, MTA1, RBBP4
